Paper: PMC4815211
Source: Rummagene, which extracts columns of genes from supplementary tables. Genes are given as human symbols even where the study used another organism, and not in the table's order.

Column: 12864_2016_Article_2542.nxml--Gene
Caption: Figure **9**  Top RNA-editing SNVs in breastNEIL1ZNF552ABHD2RAB11FIP3SMIM11PSMB2TPM4NOM1NEAT1SEPT2LANCL2&VOPP1PLB2&SDS
Genes (8): ABHD2 NEIL1 NOM1 PSMB2 RAB11FIP3 SMIM11 TPM4 ZNF552
